Paper: PMC6669924
Source: Rummagene, which extracts columns of genes from supplementary tables. Genes are given as human symbols even where the study used another organism, and not in the table's order.

Column: EMBJ-38-e100986-s003.xlsx-stable_expression-Gene_names
Caption: binding proteins belonging to the heterogeneous nuclear ribonucleoproteins (hnRNPs) and DEAD/DEAH‐box families were identified (**Dataset EV2**)  Dataset EV2  Click here for additional data file
Genes (238): ABLIM1, ALYREF, BCLAF1, BMS1, BUD23, CAPRIN1, CAVIN1, CCAR2, CCT2, CCT3, CCT4, CCT5, CCT6A, CCT7, CCT8, CHERP, CKAP5, CLNS1A, COPRS, DDX1, DDX17, DDX46, DDX5, DDX6, DEK, DHX15, DHX29, DHX30, DHX36, DHX9, EEF1D, EIF3A, EIF3B, EIF3D, EIF3E, EIF3F, EIF3G, EIF3H, EIF3I, EIF3K, EIF3L, EIF3M, EIF4A3, EIF4B, EIF4E, EIF4E2, EIF4G1, EIF5B, ELAVL1, ERH, EWSR1, EZHIP, FAM120A, FLNA, FLNC, FUS, FXR1, G3BP1, G3BP2, GAPDH, GIGYF2, H1-10, H4C1, HNRNPA2B1, HNRNPA3, HNRNPAB, HNRNPF, HNRNPH1, HNRNPH3, HNRNPK, HNRNPL, HNRNPM, HNRNPR, HNRNPU, HNRNPUL1, HSP90AB1, HSPA1A, HSPA8, IGF2BP2, ILF2, ILF3, IQGAP1, JAK1, KHDRBS1, KIF11, LARP1, LARP4, LRPPRC, LUC7L, LUC7L2, LUC7L3, MAGEB2, MAP1B, MATR3, MOV10, MRPS7, MYCBP, MYH9, MYL6, MYO1C, NACA, NONO, NPM1, NUCLEOLIN, NUDT21, NXF1, OTUD4, PABPC1, PABPC4, PCBP1, PGAM5, PKP2, PLEC, POLDIP3, PPM1A, PPM1B, PRMT1, PRMT5, PRPF19, PRPF31, PRRC2A, PRRC2C, PTBP1, QPCTL, RACK1, RAMAC, RBM10, RBM14, RBM39, RBM6, RBMX, RNMT, RPL10, RPL10A, RPL11, RPL12, RPL13, RPL13A, RPL14, RPL15, RPL17, RPL18, RPL18A, RPL19, RPL21, RPL23, RPL23A, RPL24, RPL27, RPL27A, RPL28, RPL29, RPL3, RPL31, RPL32, RPL34, RPL35, RPL35A, RPL36, RPL38, RPL4, RPL6, RPL7, RPL7A, RPL8, RPL9, RPLP1, RPLP2, RPS11, RPS12, RPS13, RPS14, RPS15A, RPS16, RPS18, RPS19, RPS2, RPS20, RPS23, RPS24, RPS25, RPS27, RPS28, RPS3, RPS3A, RPS5, RPS6, RPS7, RPS8, RPS9, RRBP1, RTCB, RTRAF, SERBP1, SF3B1, SF3B2, SF3B3, SFPQ, SLAIN2, SLC25A5, SLIRP, SNRNP27, SNRNP70, SNRPD1, SNRPD2, SNRPD3, SPIN1, SPINDOC, SPTAN1, SPTBN1, SRSF1, SRSF3, SRSF6, SRSF7, SSRP1, STAU1, STK38, STK38L, SUB1, SUN2, SYNCRIP, TCP1, THRAP3, TRIM21, TSLIG3A, TSLIG3B, TXNDC12, U2AF1, U2AF2, U2SURP, UPF1, VIM, VWA8, WDR77, XRN2, YBX1, YBX3, ZRANB2

Column: EMBJ-38-e100986-s003.xlsx-transient_expression-Gene_names
Caption: binding proteins belonging to the heterogeneous nuclear ribonucleoproteins (hnRNPs) and DEAD/DEAH‐box families were identified (**Dataset EV2**)  Dataset EV2  Click here for additional data file
Genes (273): ACAP2, AHNAK, AKAP8L, ALYREF, AMD1, APOBEC3B, BCLAF1, BMS1, CAPRIN1, CCAR2, CCT3, CCT4, CCT5, CCT6A, CCT7, CHERP, CHTOP, CKAP4, CKAP5, CLNS1A, CWC25, DAP3, DDX1, DDX17, DDX46, DDX5, DDX6, DHRS2, DHX15, DHX9, EEF1D, EEF2, EIF3A, EIF3B, EIF3D, EIF3E, EIF3F, EIF3G, EIF3H, EIF3I, EIF3K, EIF3L, EIF3M, EIF4B, EIF4E2, EIF5B, EPRS1, ERH, EXOC3L2, EZHIP, FAM120A, FBL, FLNA, FLNC, FNBP4, FRYL, FUS, FXR1, G3BP1, G3BP2, GAPDH, GAR1, GIGYF2, H1-0, H1-10, H4C1, HDX, HNRNPA0, HNRNPA2B1, HNRNPA3, HNRNPD, HNRNPDL, HNRNPF, HNRNPH1, HNRNPH3, HNRNPK, HNRNPL, HNRNPM, HNRNPR, HNRNPU, HSP90AB1, HSPA1A, HSPA5, HSPA8, HSPH1, IARS1, IGF2BP2, ILF2, ILF3, IPO11, IPO8, IQGAP1, KIF11, KPNA2, LARP1, LARS1, LGALS1, LRPPRC, LSM14A, LUC7L, LUC7L2, LUC7L3, MAGEB2, MAGED2, MAP1B, MATR3, MGA, MOV10, MRPL17, MRPL38, MRPL4, MRPS2, MRPS27, MRPS34, MRPS7, MYCBP, MYH9, MYL6, MYO1C, NAP1L1, NONO, NPM1, NUCLEOLIN, NXF1, OTUD4, PABPC1, PABPC4, PARD3, PCBP1, PGAM5, PKP2, POLDIP3, PPHLN1, PPM1A, PPM1B, PRDX1, PRMT1, PRMT5, PRPF19, PRPF31, PRPF38B, PRPSAP1, PRPSAP2, PRRC2A, PRRC2B, PRRC2C, PSMA4, PUF60, QPCTL, RAMAC, RARS1, RB1CC1, RBM10, RBM14, RBM39, RBM6, RBM7, RBMX, RECQL4, RNMT, RP9, RPL10, RPL10A, RPL11, RPL12, RPL13, RPL13A, RPL14, RPL15, RPL17, RPL18, RPL18A, RPL21, RPL23, RPL23A, RPL24, RPL27, RPL27A, RPL28, RPL29, RPL3, RPL30, RPL31, RPL34, RPL35, RPL35A, RPL36, RPL38, RPL4, RPL5, RPL6, RPL7, RPL7A, RPL8, RPL9, RPLP1, RPLP2, RPS11, RPS13, RPS14, RPS15A, RPS16, RPS18, RPS19, RPS2, RPS20, RPS23, RPS24, RPS25, RPS27, RPS28, RPS29, RPS3, RPS3A, RPS5, RPS6, RPS7, RPS8, RPS9, RTCB, RTRAF, SART1, SERBP1, SF3A1, SF3A3, SF3B1, SF3B2, SF3B3, SF3B6, SFPQ, SLAIN2, SLC25A1, SLC25A3, SLC25A5, SNRPD1, SNRPD2, SNRPD3, SPIN1, SPINDOC, SPTAN1, SPTBN1, SRRM2, SRRT, SRSF1, SRSF3, SRSF5, SRSF6, SRSF7, STK38, STK38L, SUB1, SUN2, SYNCRIP, TCP1, THRAP3, TRA2B, TRIM21, TSLIG3A, TSLIG3B, TXNDC12, U2AF1, U2AF2, U2SURP, UPF1, USP15, WDR26, WDR77, XRCC5, XRCC6, YBX1, YBX3, ZNF598, ZNF638

Column: EMBJ-38-e100986-s002.xlsx-Sheet1-Gene_names
Caption: by mass spectrometry analysis as a PRMT5‐interacting protein in two prostate cancer cell lines (**Dataset EV1**)  Dataset EV1  Click here for additional data file
Genes (389): ACAP2, AHNAK, AHNAK2, ALB, ALDH1A1, ALYREF, AMD1, AMPD2, ANKFY1, APOA4, APOC1, ARGLU1, ARHGAP5, ARHGEF18, ARL6IP4, ASAP2, ATP5PO, ATXN2L, BAG2, BCLAF1, BICD2, BNIP2, BUD23, C3, CAMSAP3, CAPRIN1, CAVIN1, CCAR2, CCDC88C, CCT7, CDKL3, CEP170B, CEP63, CHERP, CLEC1B, CLNS1A, CMBL, COL4A1, COL4A2, COPRS, CPSF6, CTTNBP2, CWC25, DBT, DDX1, DDX17, DDX28, DDX3X, DDX3Y, DDX41, DDX46, DDX5, DDX6, DHX15, DHX36, DHX9, DLAT, DNAH10, DNM1L, DSP, EFCAB7, EIF3A, EIF3B, EIF3D, EIF3E, EIF3F, EIF3G, EIF3H, EIF3I, EIF3K, EIF3L, EIF3M, EIF4B, EIF4E, EIF4E2, EIF4G1, ELOC, EPRS1, ERH, ERP44, EWSR1, FAM120A, FAM32A, FAU, FBL, FCGBP, FECH, FGA, FGG, FHL2, FLNA, FN1, FRYL, FUS, G3BP1, G3BP2, GAPVD1, GAREM1, GEMIN6, GID8, GIGYF2, GOLGA2, GPRC5A, GRAMD1A, GTF2I, H1-10, H1-5, H4C1, HADHB, HDAC6, HNRNPA3, HNRNPH1, HNRNPH3, HNRNPK, HNRNPL, HNRNPM, HNRNPU, HNRNPUL1, HNRNPUL2, HP, HPX, HRG, HSPA1A, HSPA2, HSPA5, HSPA8, IARS1, IKBKE, ILF2, ILF3, IMMT, IMPDH1, IMPDH2, IRGC, IVNS1ABP, JAK1, KARS1, KCTD17, KCTD2, KCTD3, KCTD5, KIF11, KIF24, KIF27, KIF2A, KPNB1, KRT1, KRT10, KRT18, KRT2, KRT7, KRT8, KRT9, KRTAP5-2, KRTAP5-4, LARP1, LARP4, LARP4B, LEMD2, LMNA, LMNB1, LRP1B, LRPPRC, LRRC59, LRRC66, LSM14A, LUC7L, LUC7L2, LUC7L3, MACROH2A1, MAP1B, MAP7, MARK2, MEF2D, MFAP1, MMP25, MORC3, MRPL4, MRPS34, MRPS7, MVP, MXD4, MYCBP, MYO1B, MYO6, NACA, NCBP1, NDUFA9, NONO, NPM1, NSF, NT5C2, NUCB1, NUCLEOLIN, NUDT21, NUFIP2, ODR4, OTUD4, PABPC1, PABPC4, PARP4, PDF, PDHA1, PDHX, PFKFB2, PFKFB3, PGAM5, PHLDB2, PKD2L1, PKP3, PLBD2, PLEKHG7, PLEKHH2, POLDIP3, PPFIBP2, PPM1B, PRAM1, PRDX1, PRDX6, PRKDC, PRMT1, PRMT5, PRPF31, PRPF38A, PRPF8, PRPS2, PRPSAP2, PRRC2A, PRRC2C, PRUNE2, PSMD4, PSMD6, PTBP1, PTPN23, PUF60, QPCT, QPCTL, RAD54L, RALBP1, RARS1, RBM10, RBM14, RBM25, RBM3, RBM39, RBM6, RIOK1, RNF13, RPL10A, RPL11, RPL12, RPL13, RPL13A, RPL14, RPL15, RPL17, RPL18, RPL18A, RPL19, RPL21, RPL22L1, RPL23, RPL23A, RPL24, RPL27, RPL27A, RPL28, RPL29, RPL3, RPL30, RPL31, RPL32, RPL34, RPL35, RPL35A, RPL36, RPL37A, RPL38, RPL4, RPL5, RPL6, RPL7, RPL7A, RPL8, RPL9, RPLP2, RPS11, RPS13, RPS14, RPS15A, RPS16, RPS18, RPS19, RPS2, RPS20, RPS23, RPS24, RPS25, RPS28, RPS29, RPS3, RPS3A, RPS5, RPS6, RPS7, RPS8, RPS9, RTCB, RTRAF, S100A10, SETX, SF3A3, SF3B1, SF3B2, SF3B3, SFPQ, SH2D4A, SHKBP1, SHMT1, SLAIN2, SLC13A2, SLC25A10, SLC25A3, SLC25A5, SLIRP, SMN1, SNRNP27, SNRNP70, SNRPA1, SNRPD1, SNRPD2, SNRPD3, SNX24, SPECC1, SPIN1, SPINDOC, SPTAN1, SPTBN1, SRCIN1, SRGAP1, SRRM2, SRSF1, SRSF11, SRSF3, SRSF5, SRSF7, STK38, STK38L, SUB1, SUN2, SYNCRIP, TAF15, TANK, TBK1, TCOF1, THRAP3, TMPO, TMT1B, TNIP1, TPTE2, TRIM21, TRIM28, TRMT112, TSLIG3A, TSLIG3B, TXN, TXNDC12, U2AF1, U2AF2, U2SURP, UBAP2L, UGGT1, UPF1, USP10, USP15, USP43, USP54, VDAC1, VWF, WDR77, WEE1, XRCC6, XRN2, YWHAE, YWHAG, ZNF157, ZNF518A, ZNRD2, ZRANB2
